Source: Rummagene, which extracts columns of genes from supplementary tables. Genes are given as human symbols even where the study used another organism, and not in the table's order.

Genes (460): COX17 RPL7A SCG5 RAMP1 RPL37 CADPS DCN MFAP4 FTL MME H3-3B ANPEP CES2 AKR7A3 RPS29 RPLP2 COL6A2 CREB3L1 CYGB SLC26A3 FRZB PPIA ARPC5 TNFRSF17 AXL HLA-E HLA-DQB1 SERPINA1 RPL10A CYSTM1 TM9SF3 TBC1D10C MRPL12 EEF1D SLC15A1 CTSB TSPAN8 HSD17B2 BCAS1 TLE5 MS4A8 LGALS3 ATP5MC1 FCGBP S100A10 AK4 GFUS ABCA4 PTMA SELENOK UCP2 CDC42EP5 REG4 TSPO GPX2 SOX4 SPIB IFITM3 TGFBI LY6E GAPDH MS4A7 HLA-DRA RPL22 LGALS1 ZG16 HLA-B RPL32 HLA-DRB1 ITLN1 TM4SF5 SERP1 RPS24 FABP1 DMBT1 S100A6 RPS3 KRT19 PRAP1 HMGN3 GPX1 SRP14 C12orf75 TESC ACTR3 NBPF10 TM4SF1 SCT MGST1 RPS8 GPX3 MGLL CD9 KHK CRELD2 KLK1 LAPTM4A LTBP4 CLCA1 INSM1 HOPX TMSB10 SSR3 BACE2 CORO1A TRAM1 PRDX5 FBP1 TYROBP C11orf86 RPS18 MT-CO1 PLAC8 CALD1 MUC6 SLC4A7 SAT1 HMGA1 SELENOP MLPH SPARC VSIG2 DNAJC10 MYL12A CARHSP1 GUCA2B DNAJB9 CYP3A4 SLC12A2 IFITM2 RNASE1 CHGA RPL12 SPI1 JCHAIN HLA-DPB1 ADH1B FMOD STK17B RGS10 TUBA1A KLRB1 STK17A HES4 STARD10 RPL27 RPL10 TCF21 CFTR TPM1 TMED3 ITM2C IGFBP7 JAML RBP2 SELENOM MYO1A RARRES2 OAT REP15 RPL7 GNG7 LAPTM5 SEC62 HLA-DPA1 COL1A1 SUMO2 CYP3A5 RPL37A CD81 DSTN SRGN IFITM1 SLC13A2 NKX2-2 DERL3 MANF SCGN CTSE S100A11 PTPRC VIM RPLP1 SRI KLF5 FCER1G SDF2L1 RPL36AL MARCKSL1 CYRIB TFPI ALDOB ARPC2 ALOX5AP PMP22 EVL PPP1R18 RPL31 RPS9 HCST RPL39 BEX3 CD3E CD74 GSTA2 OLFM4 RPS2 QSOX1 TFF2 IGFBP2 PDIA2 MT1M PSAP SPINK4 GP2 PABPC4 KRT20 ZG16B LCT CPVL EXD3 EIF1 PTMS C19orf33 CKLF RPS21 APOB CBX6 RPS12 FKBP11 ATP5IF1 AQP1 CST3 SAT2 BLVRB ACAP1 CD63 ADGRG4 SMIM22 CLDN2 SMIM24 SCG3 ISG20 DBI BEST4 MDK MZB1 CIRBP CALHM6 NKG7 PPDPF TMSB4X RAC2 RPSA PDIA6 PHGR1 TMPRSS15 LRRC26 CCL25 RPL3 PFN1 HMGN2 KRT72 MT1X AMN RAB26 RPS16 HPCAL1 GOLM1 FHL1 FEV AGR2 LIMD2 ADA TXN SEC11C ETHE1 SPCS1 SI IMPDH2 VAMP2 CDHR5 CMIP S100A13 LYZ CCL5 VWA5B2 CXCL6 AGPAT2 HNRNPA1 HLA-DMB FSTL1 REEP6 DNASE1 TSPAN13 RPS6 KRT8 COXFA4L3 SMIM14 AQP5 QDPR SULT1E1 C1S CD247 REG1A JUN CDK18 CXCL14 KCTD12 LCP1 RPS19 GSTP1 CAMK2N1 COL1A2 MTTP FAM13A LUM RPS27 GLUL C1QBP HERPUD1 FBLN5 SLPI MPEG1 LSP1 TMEM61 PCSK1N CA7 FKBP1A ARPC1B UQCRH LCK A2M SUB1 HLA-DQA1 SPINK1 TMEM54 RBP1 C1QB NPC2 SLC5A1 SH3BGRL3 RPL13A HLA-DMA FOXA3 MT1H PPP1R1B PCSK1 KRT18 GSTA1 MUC2 MS4A6A IL32 CHGB RPL28 RPS7 ST6GALNAC1 RPL35 CDHR2 ACTG1 TUSC3 MT1E SNRPF XBP1 PFN2 SPCS2 ACSL5 RPLP0 SEC61B ADAMDEC1 H3-3A ELAPOR1 RPS3A RPL36 PDLIM1 CLU FXYD3 CANT1 FABP2 UBA52 SOD3 TCEAL9 GABARAPL2 EFEMP1 NUPR1 NPDC1 CARD16 GRN CPS1 FKBP2 EID1 AKR1B10 ACTB PAM CDX1 SERF2 C6orf58 ARHGDIB TMEM258 NAP1L1 B2M CFD C16orf89 LST1 UBE2J1 RPL8 CPD COL3A1 CPE KCNE2 RPS23 PGC CD7 HEPACAM2 FGL2 PRSS23 F3 RNASE6 CPA2 CD52 CSF1R PCK2 GSN RNASET2 EPCAM SSR4 GMNN NEUROD1 SPCS3 ADIRF C1QA MT1G COTL1 TCEA3 LGALS4 IGLL5 KRTCAP2 NHERF2 SULT1A1 CBR1 AIF1 CREB3L3 NOTCH2 EGR1 CDCA7 MT2A SPON2 C1R C1QC SPDEF MUC1 SELENOW PTPRCAP CD79A RPS20 DGAT1 CYBA PRDX4 FABP5 TFF3
Column: mmc2.xlsx-Adult_duodenum-feature
Caption: with an age distribution from 7–21 post-conception weeks (PCWs) (Figure 1A; Tables S1 and **S2**)  Table S2. Cell type and cell state markers, related to Figures 1, 2, 3, 4, 5, 6, and 7The table provides top cell type markers (ranked by presto output AUC) of adult duodenum, integrated dataset of 4-week in vitro HIOs embedded in alginate or matrigel, grown with ENR or EGF-only media (“Alginate or Matrigel” dataset), CDX2 control and KO integrated dataset, developing human multi-organ cell atlas, epithelial cell types of lung, esophagus, stomach, and intestine, developing duodenum epithelium, the developing duodenum mesenchyme, multi-organ mesenchyme, multi-organ peripheral neural cell types, HIO time course, integrated dataset of day 40 in vitro HIOs grown with NRG1, EGF or neither (“NRG1 or EGF” dataset) and 4- and 8-week tHIO; manually curated gastrointestinal disease-associated genes; CDX2-knockout induced top 50 differentially expressed genes in epithelium and mesenchyme separately

Genes (659): THBS1 MAP1B MMP23B CLDN6 ZWINT LHFPL6 RARRES2 GPRC5A ANXA1 CLDN18 GCA KPNA2 CLDN7 ANXA11 HOXA9 PODXL TGFBR3 ZEB2 LGALS3 SERPINB1 CENPA CCN2 GPX2 ANXA6 EZR CCNA2 CHAF1A DTD1 HAND2 HOXB5 CPE TROAP ELAVL3 DSP LLGL2 SOX11 SRM MGLL MPZ TPD52L1 AMN TUBB2B E2F1 AGPAT2 SMC4 HAND1 PLAC9 FOXF1 PDK1 DES TAGLN3 ATXN10 CLSPN LGALS4 CTSE PSRC1 MAD2L1 CELF3 SBSPON JPT1 FLRT2 DUT IL17B CDC42EP5 KHDRBS3 DTYMK GTSE1 EEF1A2 ONECUT2 MAP2 GAP43 ISL2 FXYD6 FGFR1 TPM2 ATAT1 SRI ELN VTN TPST1 TACC3 FN1 MXRA8 KIFC1 TET1 ANGPTL4 LIPH C19orf33 STUB1 NECTIN2 S100A6 CDX1 CENPE DDIT4 LGALS3BP NDRG1 APLP1 MEIS1 TRAPPC2L TYMS KIF20B PRSS22 CCNB1 HOXB8 EMCN TMEM141 GCHFR ALCAM STARD10 ITPK1 IGFBP3 CENPU PDPN KIF5C MXD3 LYZ UPK1B SCGN RFX4 TCF21 SNCG TGFBI RHOF SLC44A4 AFP EDN3 CCL2 COL11A1 PRL ACTA2 SULF2 FAM181A SLC39A6 CHCHD10 ISYNA1 PHOX2A PDGFRB RGS1 KRT19 SCCPDH GPI APOD TPX2 NR2F1 HSPG2 GNG11 DEK EPCAM PCLAF COL6A3 IFITM2 BIRC5 EDNRB CXCR4 MBP CD9 HILPDA FABP1 SNF8 HOXB2 PPP1R14B TMEM98 CYTL1 WFDC2 INA GOLIM4 S100A16 HBD CEBPD FBN2 SDC2 TDO2 LYPD1 GADD45A PHOX2B MAB21L2 PIMREG ORC6 RAB3A CNTFR TXNIP ANKH HES6 COMT HMGCS2 CA11 UBE2C LTBP4 KIF22 PRSS8 FST SERPING1 BST2 CDC20 APOA2 PDGFRA CYSTM1 PDLIM1 FIBIN FAM89B CCDC80 DNAJC9 SLC2A3 DHFR GBP1 SPOCK2 TGFB1I1 TNFRSF12A CDH13 CFI MKI67 HOXC9 SERPINA1 CDH6 P4HA2 HMGA1 HOXB9 CDK1 RGS2 PKIG TUBB2A MCM5 TFPI PLEKHO1 COL4A1 TUBB4B UCP2 GAS2 SLC67A1 CXCL16 TAGLN CD68 PLAT UBE2S EIF4EBP1 UBE2L6 LSR HACD1 APOC1 CCBE1 UROS SH3YL1 AK1 SERPINF1 S100A13 HOMER3 CDH2 HAPLN1 NPW ANXA13 NME1 CENPF MYLK ERO1A TSHZ2 CD248 VCAM1 PYCR1 MIMS1 PHYHIPL SEC11C OGN ASPN ANO1 SPINT1 FXYD5 CDH11 TINAGL1 HOXA7 MDFI MMP15 CEACAM6 HLA-DRB1 MGP COL18A1 CAPNS1 MSRB3 RSPO3 TM4SF1 CRB2 TPBG H2AZ2 METRN C11orf96 OCIAD2 KLF5 KRT18 FOXC1 NLRP1 CDKN1C IRF1 CRMP1 COTL1 CTSH CLDN3 CAVIN1 DMKN PTTG1 EFNA3 TFF3 USP1 CLDN4 TM4SF4 NUSAP1 ARL6IP1 GPC2 ATF3 TSPAN13 TUBB6 FABP5 KIF2C RGS10 EGR1 FOXP2 HOXB7 ID4 TPPP3 SEMA3A COL6A2 THY1 CELF2 HNRNPM WT1 GUCY1B1 MYL9 CXCL14 STMN2 EGLN3 STRA6 NTRK2 EPS8L2 TERF2IP CNN1 RAB25 FERMT2 H2AX SLC2A1 CENPK ATP1B3 CCNB2 PTN HOXB4 ALDOC FBXO2 KRT8 S100A10 P4HA1 APOA1 HTRA3 DST STOM RANBP1 MUC13 NPNT VCAN NICOL1 MOXD1 C12orf75 BTG3 ESPN ODC1 RGS3 HES5 DLK1 SOCS3 COL23A1 VAMP8 PARP1 ETV4 ANXA2 TCF4 SLITRK6 PTGES DUSP4 UBL3 ELAVL4 ACTN1 TMEM45B GMDS NASP CDCA7 TM7SF2 FGF7 CRIP2 FXYD1 CYBA SLC39A5 LAMA4 RHOBTB3 TTYH1 BCAM STAP2 NUPR1 AKAP7 HSD17B2 RMI2 HPN OLFML3 PTPRF GDF15 BAMBI ENO2 RTN1 GINS2 RND2 LGI4 SNAI2 DLGAP5 COL12A1 CITED2 RBM47 LUM COL16A1 ZIC1 CRYL1 TLCD3B MCM7 KLF2 PCBD1 NFIA NPR3 TNNT1 PSIP1 PCOLCE AURKB RRM1 MLLT11 SOX2 PRC1 HMGB2 CEACAM1 SHD CDKN3 HAGH SULT1E1 HES4 EFEMP1 GNG3 COL9A3 ELF3 ISLR MRC2 MCM3 PLK1 S100P CCN1 SPINT2 CENPV AGR3 KIF1A KCNMB1 MGST1 KLK1 CENPH ICAM1 MMP2 DBI CLU NCAM1 NSG1 IL6ST S100A4 MEIS2 CXCL12 FRZB SERPINE2 CDT1 BASP1 CFAP20 IFNGR2 SPRR2F FEZ1 SKA2 CXXC5 DKK3 PITX2 CRABP1 LOX PCBP4 AGR2 RDH10 PCNA CADM1 LOXL1 POSTN FABP7 PDE1A MMP17 NQO1 MTTP HMGA2 TAGLN2 NES CDHR5 INSIG2 SMTNL2 LAPTM4B FZD3 STXBP1 COL14A1 SMIM22 TMEM45A A2M STMN4 ANXA4 GPM6A NID1 BCL7C PMP22 FEN1 TERF1 UCHL1 APOE PSD S100B SPON2 TSPAN8 COLEC11 HLX PDLIM7 SORBS2 GCG CD200 DCN EVA1B MCM6 SPARC GREM2 NELL2 UPK3B IL11RA ACOT13 HOXC8 ADAMTS6 LSM4 TK1 ANKRD37 NOVA1 PNMA1 NFIB BDKRB1 IGDCC3 MUC1 ID3 MYH11 COLEC10 LIX1 SCG5 CDCA4 CKS1B RTN3 KRTCAP3 CTHRC1 NKAIN4 ID2 TSPAN1 DUSP5 ANXA10 ETFB SIX1 RSRP1 ST3GAL1 RAB38 ABRACL NUF2 RFC4 ERBB3 PERP AP1M2 HNRNPAB DDR1 CKB NAXE PBX3 NGFR DAAM1 POLR2L ALDH1A1 MCM2 TWIST1 CDH1 TMBIM1 HOXC6 DNMT1 IGFBP5 HELLS COL5A1 AIF1 HOXA5 IGFBP7 NT5DC2 CSRP1 TMEM151A MSI1 SPARCL1 CHLSN LRRC17 EDNRA CRABP2 AKAP12 SFRP1 IGFBP6 CENPW IGFBP4 HIGD1A RIMS1 WARS1 PHGR1 TPD52 RNASEH2A S100A14 EFEMP2 PLEKHB1 COL4A2 TOP2A ANP32E FCGRT LEMD1 GOLM1 SLBP SELENOM ACTG2 MAL2 NEFM VIL1 ETHE1 TRNP1 MFAP4 FGF9 ZDHHC12 COL9A2 SPINK1 MYRF CXADR EPB41L2 DOK5 SHISA3 PDE5A ATP6V0E2 CYB5A TDP2 LAMP5 FXYD3 SRGAP3 SYNPO2 MCM4 CKS2 EMILIN1 MXI1 FSTL1 TFF1 SMOC2 RAI14 TSTD1 RFC2 LIMD2 CDH17 C1orf122 BCHE
Column: mmc2.xlsx-Alginate_or_matrigel-feature

Genes (431): CLEC2B HSP90AA1 PPARG TUBB TGFBI KCTD12 TPM4 TK1 RRM1 MLPH KLK6 S100A11 TUBB2B CENPW COL6A3 S100A10 TM4SF4 FSTL1 HIF3A SCGN TACSTD2 BTF3L4 TSPAN3 GRB10 SSBP3 COL3A1 WSB1 CDKN2B ADH1C PDE5A LGALS4 CENPU CDH17 CKAP4 TYMS COL1A2 PDGFD LAMB3 FRAS1 MGST1 CEACAM6 H2AZ1 POSTN DUT ELF3 CKS2 ATP6V1F LYZ SLC2A3 CCT2 FERMT1 ERLN DMKN GPRC5A ANXA1 TPM2 COL5A2 NPR3 PBK CENPF MEIS2 TCF4 PTTG1 ARL14 EHF ANXA4 RPSA VIM OLFML2A AREG PXDN HSPE1 HMGB2 ATP1B1 CKB TSPAN1 HNRNPR APCDD1 NDFIP1 TFF3 KIF20B CCN1 LSM5 LBR USH1C ANXA2 CHST9 CLDN18 VAMP8 TTC3 IGFBP5 DPYSL3 SNRPD1 HOXB5 FZD3 PSRC1 SPARC PTGES3 PMEPA1 LYPD6B PAIP2 CDH3 BARX2 NREP TAGLN3 COL6A1 LXN ONECUT1 SLPI LGALS1 HOXB3 DSP TTYH1 ITGA3 MAD2L1 ITGA6 TMEM59 EGR1 SKA2 DBI ADGRG1 TRAM1 ABRACL TMBIM6 TOP2A SRGAP3 SERPINA1 CSRP2 SERPINB1 CIRBP GOLM1 UBE2S PERP S100P PPA1 NOVA1 H2AX FKBP10 TOX3 SERPINH1 WFDC2 PPL FOXP1 TM4SF1 AQP3 TUBB4B MLLT11 SYT11 FCGRT COX7A2 CKS1B DSC2 ETHE1 MAP2 TFF2 ANP32E RCN1 TSPAN8 LRRC17 YBX3 HOXB2 PAX9 BASP1 PHF14 SPA17 SLC12A2 TSPAN13 BLVRB SPINT2 ATP6V1G1 CAPN2 GSN APLP2 FOXF1 CD2AP TUBA1A TPBG PRSS2 CADM1 CCNB1 ZNF503 HPGD HEBP1 CHP1 SERPINA5 OCIAD2 GC TERF2IP CDKN1A MAP1B FOSB PBX1 CXCL8 AOPEP KRT7 MRC2 LAMA3 BPNT2 PON2 TUBA1B CSTB EPCAM SNRPG ODC1 LGALS3 MUC5AC DCN TRIM24 ADGRA2 ITIH2 HCAR2 MARCKSL1 SDCBP2 FABP1 DLGAP5 CFH UCHL1 ATP1A1 F3 SLC4A4 HABP2 TFF1 MAP6 COL5A1 TFDP2 NCMAP SNRPF ONECUT2 HMGB1 MSI1 LAPTM4B PTMA DCDC2 VSIG2 DLK1 LMNB1 CCNA2 SEMA3A ALCAM VCAN TSC22D1 KIF5C BIRC5 BCAS1 CRYL1 HLA-C CTHRC1 COL4A2 EPS8L3 C1R ADAMTS1 CD9 HSPD1 MFAP4 AFP RAN ITGA2 HOXA3 FTH1 RAD51AP1 DEK MUC4 CELSR1 VRK1 MCL1 HOXC4 COX7C UBE2C CYSTM1 CTSE NLRP1 SLC44A4 PTPRF CDKN3 IL1A TPX2 PCDH18 RAD21 LOXL2 HOXB6 ARL6IP5 RAC1 CRABP2 NTN1 TMPO PDGFRB CXADR VDAC1 CNPY2 SMC4 COL4A1 NR2F1 APLP1 RRM2 MYH10 TNFRSF12A PCLAF HMGCS2 SOX11 AGR2 CELSR2 SOX2 MGST2 CCNB2 SOX21 PIK3AP1 STMN1 LSM3 YBX1 SPP1 RPA3 KRT19 MMP7 NTRK2 AUTS2 PLAT C1S HHEX HSBP1 QSOX1 H2AZ2 TDP2 RCN2 CELF2 PRR13 PSIP1 CDH11 CLDN10 NUSAP1 FOS CCDC80 TMEM141 MARCKS S100A4 NUCKS1 FN1 ZFHX3 CD59 SCEL MAGEF1 TMEM45B FAP FXYD3 LUM RANBP1 AGR3 MTTP NID1 PTN LSR GALNT7 IFI16 MMP2 GAP43 H3-3A CCDC34 PALLD HNRNPA2B1 SLC2A1 SPINK1 NASP MUC1 DDX24 PRR15L HLA-DQB1 TMEM106C HMGN2 KRT4 HMGN3 RBP1 MKI67 TUBB6 TSTD1 CALD1 TPGS2 ITGB6 CENPK MAL2 H3-3B MUC16 VIL1 SMIM14 IGFBP7 RHOBTB3 FOXE1 ERICH5 CD44 SOCS3 PRSS23 FBN1 NAP1L1 JUP PGM2L1 UPK1B ZIC1 CALU SNRPN CBX5 TINAGL1 ITGB1 SCNN1A GNG11 SRP14 ACOT13 PTGIS SPINK5 INPP4B NHSL3 GSTM3 MIMS2 B2M CDH1 PDGFRA JAG1 ID2 COL1A1 PDCD4 FERMT2 TOB1 LAMC2 COL12A1 GLIPR1 C19orf33 AMIGO2 GPRC5C SRSF3 CYB5A ANG ZWINT ZFP36L1 THBS1
Column: mmc2.xlsx-CDX2-dataset-feature

Genes (1222): SNRPN REXO2 MEF2C CTSC HINT2 EIF3J F2RL2 HMGA1 HS2ST1 ARF4 DHX9 FDX1 BMPR2 PYURF ANXA1 VMP1 ID4 PSME2 NOL7 ITGAE ENY2 STRAP UBE2K TRAPPC1 TGFBI ATP5MK N4BP2L2 IER2 SMIM3 ANXA2 TMEM230 CAPZB PNRC1 RCC2 SLC4A4 YWHAH ARPC2 SLFN5 SCD KRT10 BID PHLDB2 ATP5MF TWIST1 PHLDA2 ATP5ME DNAJC8 AKAP11 HSPB1 DBI ERGIC2 ACAT2 TRAPPC3 TSPAN5 CLIC4 PHF3 C1orf122 UACA PSMD12 BUD23 TGFB1I1 PGP BCAP29 NIFK CCT2 CTSK DKK3 FBLIM1 SNX7 PSMD4 SKIL MAP4K4 SMAD9 MYL6 TSPO TP53RK HES1 LOXL2 OPTN LUM ARG2 RRP36 TUBB2A PDCD2 SFRP4 RAB5C GHITM LSM1 CRABP2 JTB NUTF2 TMT1A CAPN2 ERH ZMYM2 HNRNPA1 THBS1 NUAK1 TPBG DEF8 THOC7 DCAF13 KCTD12 SOCS3 SERP1 BTG1 SERPINE1 F2RL1 CAVIN1 CDC42 ANAPC5 PTPMT1 CCL2 ARHGAP29 NDUFA12 CIAO2B RRAGA HYOU1 FOXG1 ERO1A BOLA3 PROS1 PDLIM2 EIF4G1 EIF4E2 DIO2 S100A11 PPA1 PSMB3 MAP1B COPG1 SSU72 LRPAP1 PSMD7 SPATS2L PSMA2 KDELR2 TIMM17A SF3B5 COL9A3 SOX4 SMOC2 EFNA5 HYAL2 DSP PSMA7 GPX8 RSU1 DCBLD2 RGS5 SRPRA P3H1 CALM1 SNCA SDC2 RARRES1 FOS DRAP1 KDM3A ID2 BST2 SEC61B RHOJ PFDN4 BAG1 NDUFB10 CLMP CTNNBIP1 CRISPLD2 PSMB7 CYCS XRCC6 FKBP1A P4HB EFNB2 ITGA11 HMCN1 PSMD2 C12orf75 IFT22 SLC25A36 MANF AGO3 CMIP NT5E CD44 MTCH1 SELENOH FOSB CELF2 ADM CCT6A CYP1B1 CAST CST3 ACTR2 CA9 FOSL2 GPI TMED2 MATCAP1 RHOBTB3 SKP1 NTM PLN MAP3K20 JUNB RAB31 DSEL WDR1 NUP58 MLLT11 LITAF LAPTM4B ARHGEF40 SOD1 RNF150 TPGS2 ALDOC C7 PBX3 MMP14 P2RY1 GTF2A2 UNC5B TXN NQO1 C1QBP ZC3H15 ARPC5L ACTN1 APRT COPS9 ZFP36L1 ARRDC4 MAP7D1 PSMD14 POMP ARLN S100A6 EIF4B HEG1 POSTN REEP3 CDH2 RWDD1 SULF1 UBE2L3 UQCRQ MTCH2 HMGN1 PDCD10 UGCG CCND1 COX6A1 IGDCC4 RGS17 HSP90B1 COX14 SUCNR1 SVIL CDK2AP1 UQCC5 SRSF9 FOXF2 CKLF AGPS LTBP2 CNN3 DLK1 CHCHD2 PPM1G EIF3E H1-0 INHBA TSPAN13 ALDH1A1 MTDH SELENOF GOLGA8A LAMP1 ARL3 TMSB10 PSMA5 NOMO1 KCNJ8 CCNB1IP1 NDUFB1 C1S KDELR3 PSMA3 FST PDE5A COPS3 SLC20A1 PDLIM1 ATP1A1 KMT2E HSP90AA1 HEBP2 EGLN3 PSMB1 OLA1 HSBP1 CHRM2 EIF4G2 FGF7 TMCO1 CFAP298 PALLD RCAN1 JUN SSR3 TSLIG3A CDH6 TCF7L2 GSTP1 OCIAD2 MARCKSL1 NOX4 ADAM9 DPYSL3 DDOST COX17 OAT SLC16A1 ANXA7 DLL1 HSPH1 CDKN1C FOXD1 UBB TPM1 ADGRL3 PTCH1 VDAC1 UQCC2 C11orf96 ZMIZ1 PIAS2 RBPMS MBNL1 ADAM12 BMERB1 NFIC NAMPT FGFR2 FAM107B CITED2 CCNG1 TMEM176B HIGD1A CAV1 PPP2CA GASK1B TXNIP ETF1 LGMN IFI27L2 SPOCD1 COPS6 FABP1 YIPF5 SIX1 PSMB2 PLOD2 ILF2 MFAP2 ARPC3 MYO6 KTN1 WSB1 ARL4A PDGFRB NDUFB8 FN1 ACTR3 COL9A1 COMMD7 RALA FIS1 POP7 PLOD1 LRRC59 TPM4 FNDC3B ATRNL1 RTRAF NANS SNRPG TMEM45A DOCK9 SRSF5 UQCRFS1 TNC TXNL4A TRERF1 TRIR S100A16 ITGA1 RNF24 ABCC9 CAVIN3 FURIN PKIG AKAP12 CMPK1 SMIM10L1 CCNL1 ATP2A2 TXNDC17 CCAR1 ADGRD1 ARHGDIB ENTPD1 CYB5R3 NAA38 TET1 GTF3A ZNHIT1 RLF SPCS2 TMEM50A COL4A1 KRT8 COX20 UQCR11 MFAP4 PAFAH1B2 LTBP1 PPFIA4 ATP5F1E PDPN TM4SF1 RBPJ HSPE1 GLO1 CSNK2B GNG2 ARF3 MAGOHB CSTB CAMTA1 EMC7 UNC5C EIF4A2 CCPG1 FH SUN1 GTF3C6 OGA TMEM126A YWHAE RSPO3 RDX PYCR1 ZNF292 NDUFAF3 BNIP3L MGST1 COL1A1 TBCB BCL11A ZNF518A SF3B6 PSMD11 ATP5MC1 TCIM CDKN2B SLC2A1 DNAJB6 TNFRSF10D SNU13 LOXL1 TIA1 PRKDC NKTR MORN2 PPP1R14B PRRX1 CHCHD1 TENT5A COLEC10 LAP3 YKT6 PRDX6 PSMD13 SNRPD3 EDNRB PSMD1 KRAS BTG2 OST4 BLOC1S1 FHL2 RER1 CHCHD10 SELENOT ERCC1 GLRX3 PKIB FNBP1 ATOX1 CDC123 DCN DTD1 TLN1 MALL SYNJ2 GUCY1B1 EIF5B SVEP1 HMGA2 TIMMDC1 FOXF1 FKBP3 MLXIP DCTN3 TNRC6B CPE STOML2 CEBPD HAND2 UBLCP1 COPB2 RAP1B DNAJC15 FLT1 CLINT1 PRPF40A RDH10 CD59 PSMC5 ID1 THBS2 EMP1 ARF1 SSB DCUN1D5 GCSH MPRIP NOP10 PFN1 TUBB2B PHGDH NFKBIZ DEGS1 PON2 NDUFS5 UFD1 THSD7A TMEM179B POLR2F TUBB NNMT DDAH2 NDUFB4 RNF115 SNF8 SMYD3 PPIC NDUFB9 ISCU CCDC68 ITGB1 ASAP2 HSPA8 SACS APLP1 TSPAN3 ENO1 FRMD4A CD276 ALYREF YBX1 SSR1 CCT3 GGCT SPINK1 PSMC2 HILPDA LSM3 NUDT5 ENO2 ACTR10 ATP5F1A NDUFB2 ANKH RTF2 EBPL CTSB PAMR1 HTRA1 NDUFS6 TMA7 MCL1 TEK FGFR1 VPS29 POLR2L SH3BGRL3 HSPA4 PTP4A1 MXRA8 COL3A1 EIF2S1 SSBP3 CCDC25 NDUFAB1 ATP6V1F NDUFA2 GAS7 PDE4D DCTN2 SUMO1 IRS1 EIF3I SELENOP RBX1 CTSZ AGPAT4 DAP GADD45A S100A4 YWHAZ CCN4 EBNA1BP2 POLR2K ORMDL2 CISD2 PLIN3 MDH2 RGS10 PSMB6 TXNDC9 NDRG1 TPM3 SBDS DPYSL2 DAD1 TMED9 MRC2 SOX9 DNMT1 IER3 ATP6V1D RAB10 ATP5F1C GSN SEC13 JPT1 DDX17 CALM3 UCHL3 CHMP3 TGOLN2 PERP NEDD8 PDIA4 RCN1 EGR1 SVIP EDNRA TSHZ2 IGFBP7 MICAL2 SEC23A PHIP RHEB TTC1 ID3 UBXN1 RRAS ADAMTS1 WDR45B SLC2A3 NME1 PSMC1 UGDH ATP2B4 MXI1 PMEPA1 TAGLN GAL CNPY2 PXDC1 IFI16 COPRS GAP43 EMC6 PLAGL1 RAN MYH10 DYNC1H1 USP14 COL4A2 IFT57 CHD4 MRAS NME4 UCHL1 YWHAQ COX7A2 RGS1 FAP CSRP1 DST SRP19 UQCR10 ABRACL COL8A1 REEP5 PJA2 ZNF706 CMC2 OSBPL9 RPS19BP1 ZNF395 GTPBP4 RBM8A PSMA4 PSMC4 NAXE LAMTOR1 PFDN2 DDR2 SLC38A2 ARL5B TMEM165 MPC2 SPTBN1 PTGS2 RRBP1 CCDC50 SEMA4B PSMD8 ATP5PF CKAP4 PTPRF C1R TPT1 PAPPA FSTL5 MAB21L2 NUCB2 ARL6IP5 TCF21 IRF2BP2 SRM BANF1 SELENOS MEIS1 UBE2D2 TUBA1B PTMS RPL22L1 TRAPPC4 PAPSS2 PNISR RAB27B ZFP36L2 PDLIM3 MYO1D PRSS23 LRRFIP1 TIMCC TOP1 SELENOM RBP1 TIMP2 NEXN HOPX NAP1L1 PLAT IER3IP1 CD9 HAND1 SRSF2 ACTG2 TXNRD1 SPARC MCFD2 ARL4C EIF2S2 PTGES MOXD1 LARP6 IGF2BP2 SPARCL1 COMMD1 ANGPTL2 NHP2 PCOLCE PDE1A PDAP1 NR2F1 PSMA1 HIKESHI SYT1 BEND5 TUBB6 BLVRA ATP5F1B SEC11C ENPP1 LHFPL2 MYL12B MGP CNIH4 MAP1LC3B GNB1 NDUFB3 COX6B1 CLDN11 MMP16 ITGB1BP1 DNAJC10 RORA OSMR NACA ADGRL2 RUNX1 RPN2 FAM229B GREM2 COX4I1 LRRC17 TP53 ANXA6 MAF EMC10 ARPC1A EEF1A1 MAP4 YWHAB DPP10 GDNF H3-3B INSIG2 NFKBIA FZD7 LGALS3 DARS1 RTCB ATP5MC3 NID1 UBE2F COX8A IFITM2 H2AZ2 GOLIM4 P4HA1 AIF1 YIPF3 RAC1 UBE2J1 STXBP1 CLEC2B SESTD1 SFPQ MMP11 ORMDL1 HDGFL3 TSLIG1 TAGLN2 GLRX5 C19orf53 PIK3R1 ANKRD12 PSMD6 GSPT1 SAR1B NENF ARPC1B SLITRK6 FSCN1 EIF4EBP1 CTTN TMEM167A MGST3 SEMA3A CTHRC1 MACROH2A1 ELOC METTL5 CXCL6 SLIRP BLOC1S2 DNAJB11 SYNPO FOXP2 WIPI1 RAB2A SYNPO2 CD70 PSMB5 FAT4 RAB18 CTNNAL1 CALR MPZL1 SRP14 NDUFB6 HM13 SEM1 UBE2N H2AZ1 SLC1A5 CAMLG CADM1 ESD BAX PPFIBP1 TDG HDLBP SLC35B1 ALDH1A3 STK17B CPED1 RUNX1T1 FOXN3 NPM1 TNFAIP6 CLTC GPX7 EGR2 LGALS1 LIMA1 OAZ1 COTL1 ATP6V0E1 GSTO1 DDX46 ITPA RAB34 CYSTM1 MESD DLC1 SUGT1 NES SEMA6D GALNT1 PHF20L1 ETV1 PARK7 RCAN2 PDCD5 TUSC3 RBM5 TAX1BP3 SAR1A JUND FLYWCH2 ACVR2A PTGIS SPP1 SPAG7 PCDH18 SSR2 TGFB2 CD69 SRI WLS NDUFAF8 SGCD PPP4C SKA2 SAE1 NDUFAF2 CFH CCNG2 PDIA3 TKT PRKAR2B GADD45GIP1 SRA1 S100A13 CAP1 DBN1 MIEN1 SEC62 CD151 SMIM12 FAM13A EGR3 TALDO1 HAX1 RHOA CCND2 EGLN1 ALCAM LRP10 NOP56 PPIB HNRNPAB FDPS ATG101 GNAI2 UBE2I RANBP1 DYNC1LI1 DDX24 DAB2 TMEM176A FRZB PFDN1 EIF3A CCN1 LSM10 RAB7A ZFHX4 DNAJC3 NDUFA8 STC1 EIF3K DDX21 RAB5IF KRT18 PSMG1 GNG12 ITGA4 TMEM219 COX5B ADGRA2 COPZ2 TIMP3 MITF RTL8C SEC22B IFT20 TNFRSF12A APMAP PDGFRA TES ETS2 DUSP1 MLF2 ENAH GFPT2 KRTCAP2 EGFR SYNCRIP ARHGAP1 THY1 SELENOW MLEC ATP5PD IKBIP NECTIN2 AFDN CD63 JUP TOMM20 SSBP1 TMED3 MPDZ SQSTM1 AP2S1 PCSK6 CUTA ARRDC3 ANXA5 CHST15 PCNA PA2G4 CALM2 SNRPF TSC22D1 PSAP IGFBP6 BZW1 TENM3 BNIP3 SLC5A3 HNRNPM SH3GLB1 ROMO1 FOXC1 STIP1 TUBB4B TRMT112 PEG10 SPTAN1 MYL12A RHOC DSTN DDIT4 GABARAP ITGA2 ARL16 RHOU ELOB CCT5 HDDC2 RHOQ ATP1B1 DNAJA1 TIMM8B FOXP1 LYPLA1 EIF4E PPP3CA ZFP36 PCMT1 MEST ADAM19 TXNDC5 TUBA1C ACTB HSPA5 CLPTM1L LOX ELK3 ANKRD11 MYDGF CLIC1 ERLEC1 ADAM28 NT5DC2 CFL1 RAI14 PRDX1 SERF2 FOXC2 ASPN FBLN5 CALU FAM162A VCP UBL5 XRCC5 COX5A TGFBR3 PDLIM5 PLAUR PTPRM TFPI DYNLL1 CLTA CTSA CHD9 SEC11A FKBP14 SGCB RAB32 DHRS3 SPRY1 LXN CD4 SPON2 NET1 CISD1 RPN1 AP2M1 NPR3 PRAG1 SNRPB SH3BP5 TAF10 SRPRB KIF5B MICOS10 LAMTOR2 NDUFC2 HMGB1 STOM EIF5A IDH2 ATP6V1E1 SGK1 CXXC5 SNRPD1 SURF4 NR4A1 TPM2 APP SLC39A6 GHR DHX29 TIMM10 NCOR1 PRDX5 AK4 KPNB1 FBN1 IARS1 STMP1 HIF3A ZFHX3 FKBP10 SERPINH1 WDR83OS GPC6 CALD1 PRELID1 DECR1 ATP1B3 FBXO32 VCAN TAF9 GLRX2 ARPC5 FKBP2 DACH1 FABP5 PABPC1 VASP RNMT VEGFA MZT2B SPCS1 PDK1 SLIT3 FAM177A1 SLC39A14 GLIPR1 PTEN PKM EBF1 EEF1E1 GORASP2 PSMB4
Column: mmc2.xlsx-CDX2-KO_mesenchymal_DEG-feature

Genes (305): LGALS4 PSCA ALDH2 BLCAP TOB1 NFIB CCNB1IP1 S100A16 SULT1E1 ALDH1A1 CYP2B6 PPDPF MEP1A AQP3 ACTB ETFA PARM1 ETHE1 EEF1B2 C1QBP PREP PHGR1 ID3 SLC7A7 TSPAN15 LAMB3 UPK1B NPM1 COX7C HSPE1 UCP2 SLPI HKDC1 MYL12B SERPINB9 CEACAM5 CD47 C1orf122 CAPS CPD SCD TFPI2 EPCAM COXFA4 CCND2 SERPINB1 PRR15L IFITM3 KRT8 MUC1 SBF2 CALR DDAH2 AKAP7 PAICS SDCBP CALM1 ANXA1 ALDH18A1 DPYSL2 SF3B6 ADAM28 LGALS3BP HIF3A IFITM2 MUC5AC PLA2G10 BASP1 TACSTD2 NFE2L3 CEACAM1 NFKBIZ ARL4A ADH1C NMB SIAE SYNGR2 AFP XRCC4 GSN CFH FOXA2 UQCRH SLC40A1 GPRC5A PPARG ITM2C RPL22L1 TPBG SPP1 HINT1 SORL1 RNF186 GGH ALCAM VDAC2 HM13 PLAAT3 GABRA2 S100A10 CTNNB1 APOL1 AIG1 TDP2 GALNT1 ATP5MJ CTSE SLC25A3 ANXA13 TOX3 HLA-DRB1 ACSL5 GABARAP CADM1 SLC51A ALB SPOCK2 TMEM97 ONECUT1 ID2 NR2F2 ACSL3 INO80C REG4 CLDN1 ARLN DHRS3 SMIM3 RAN PGM2L1 UGT2B15 GCNT3 SERPINE2 ZFP36L2 MLPH GPRC5C GLRX PEBP1 VCAN CD81 CHCHD10 CHMP2B IFI16 HNF4A CCL15 IFI6 TAGLN2 HMGCS2 CISD1 ATP5MC3 SLC9D1 EEF1A1 SCGN ROCK2 ELF3 PRDX6 HEBP1 PPA1 S100A4 VIL1 SULF2 MMP1 OSBPL1A SYNE2 BPNT2 CMBL NDUFAB1 ATP5PB MUC13 ATP6V1F SMPDL3A MALL KRT23 GDA ACOT13 SSBP1 CDH17 PRR13 CEBPB GC TSPAN8 CXCL8 FUT8 FOS IGFBP7 FBXO2 GCSH WFDC2 MDK MSMO1 MEIS2 CTSD SOX4 ATP5MK ID1 COX6C NFKBIA PKDCC TOMM20 CRABP2 CD9 FAT1 EIF3E BLVRB DPP4 TXN CLDN18 JPT1 AOPEP TMEM176A CAMK2N1 LGALS1 APEX1 SPINK1 RBP1 COX5A CKB VSIG2 PPIC BNIP3 MYC LDHA CEACAM6 MGST2 CA9 ATP5F1B STK38L SERPINA5 TM4SF4 DBI HSD17B2 ITIH2 SLC17A4 LMO4 TFF3 CRYL1 PRSS1 FABP1 CCNG1 IMPA2 UBB TUBA1A HSD17B11 DUSP6 NACA ECI2 PTGR1 KLF2 SLC20A1 CDKN2A ACAA2 FAM221A TIMP2 CHD3 GSTO1 PLAUR TOMM7 JUNB CDH6 SCNN1A PRSS2 HIGD1A TSPAN13 LSM5 CDX2 ATP5PF CFI ATP1B1 HSPD1 SKIL CHPT1 ITGB6 PLAC8 PRELID1 TMED9 MTTP PCSK9 HABP2 ITGA6 EPB41L2 RHOC TGFBR2 EMP1 SUCLG1 TYMS KRT18 PDLIM1 CXADR LGALS3 PRDX1 ITM2B FHL2 CEMIP CCL20 CLRN3 CDA DCTN3 PXDN HPGD GPA33 GPX8 IL18 IGFBP3 ZFP36L1 FABP5
Column: mmc2.xlsx-CDX2-KO_epithelial_DEG-feature

Genes (855): ARHGAP29 TMEM190 AGT NCF1 CDH5 NFIA RAMP2 S100A16 CST3 HLA-DMB HLA-DMA C1R REG4 F2R ABCA8 CAPSL MGP HLA-E GPR160 DYNLL1 CLDN4 PMP22 PDLIM1 DHRS11 POLR2L PTCH1 TMEM141 TACSTD2 AIF1 ICAM4 MAB21L1 TMPO MEST TF GYPC RNASE1 TPM2 CLDN3 CAPS HMBS GSN HAPLN1 GDF10 ALDH1A1 METRN MEOX2 KRT13 LGALS3 BIRC5 PTMA CDX2 S100A14 TUBB2A PHOX2A ICAM2 PHGR1 FHL2 CFL1 FXYD2 ACAP1 HOXB5 HLA-A HBG2 ZEB2 ARPC5 CDC42EP5 C7 HPCAL1 COL4A1 ALDOB ITIH1 EGFL7 COX7C C19orf33 MCAM FKBP2 CKS1B OGN XBP1 MLLT11 JUN TYROBP EEF1B2 MORN5 OAZ1 MARCKSL1 PTPRCAP MYL12A CIMAP1B CD79B COL6A1 ITLN1 ELF3 PBK FGL2 INSM1 ACTR3 GYPA CRISPLD1 TPPP3 HMGN3 SOX9 TUBB6 HTRA3 CLDN18 VIM STMN1 LCP1 CDCA4 MZB1 NPM1 RCSD1 ASPN CLIC1 GOLM1 ALDH1A2 HCST COL21A1 ECSCR STAB1 MUC2 CD7 PPDPF CD79A OLFML3 MSLN WNT2 SMC4 CDK1 DSP TGFBI H2AX CHGA ZMYND10 CNMD SOX7 USH1C DDX5 FBLN1 DSTN CHGB COL9A3 HLA-DRB5 MT1F ITM2C CFAP157 C12orf75 UROD WT1 COL14A1 PSENEN HCFC1R1 SMIM14 HBA1 KLRB1 TMSB10 S100B S100A4 CSRP2 HEPACAM2 MAPK10 VCAN CALD1 PDGFRA TCL1A DBI HBG1 HLA-DRA SERPINA1 TSTD1 GPX1 KRT15 CCDC78 CCL5 CIRBP COL18A1 CALCRL NKX2-1 KNG1 CNPY2 NECTIN2 GAS7 HSPB6 FIBIN C1QTNF3 SH3BGRL3 IGFBP2 OAT MS4A8 CYP3A7 CCN2 FGG HAGH SNAI2 CRABP1 TUBA1A DUSP1 LDHB TEKT1 ANXA13 A2M APLP1 PRSS3 FOXF2 FGFR1 SERPINC1 ECRG4 COX4I2 NUCKS1 ANXA4 MS4A1 STARD10 HLA-DQB1 CAVIN1 VIL1 NICOL1 CSF1R PRRX1 CLCA1 ARPC1B MT1E STRADB AMN COTL1 ATP6V0B MYL6 PRELP HES4 FOLR1 TPD52 APOH ID2 CDO1 GGH COL9A1 PAFAH1B3 CCBE1 ARHGDIB TCIM MORN2 HMGA1 FABP1 AGXT CD93 PTPRZ1 NBL1 ZWINT VSIG2 ALAD ROPN1L CALM2 DCN KRT19 FKBP10 TLCD4 CAVIN2 ACAN CD14 CKS2 SERPINF2 PAH PLN LYZ IL32 CSRP1 TM4SF1 SCGB3A1 TSPAN13 MDK COL5A2 CCDC68 ZFHX4 AFP CCDC80 EMILIN1 LGALS4 FCER1G JUNB HEMGN GSTP1 DLL1 AURKB CRMP1 CFAP90 TIE1 CLDN6 H2AZ2 FOSB RAN CNN3 ERBB3 CENPK CLDN7 VPREB3 HPN C1QA CYB5A APOE RASL12 SMIM22 MMP2 COL6A2 CD3G CYBA WWP2 PDPN NREP LSP1 SPON2 NDN VTN PCOLCE HBB PDGFRB CTSE RARRES2 APOC1 AGR2 GZMA MARCKS GRN SEC11C WDR54 SLC15A3 NKG7 GIMAP4 MMP23B APOA2 IGFBP4 UBE2C SDC4 LY6E HNRNPA1 BST2 LOXL1 SCG5 IGLL5 ARPC2 LAPTM4A FXYD1 DST CHRNA3 MYL9 EIF3E DNAJC12 WIF1 GAS6 KIF9 LTB HMGB1 FABP2 LIMD2 PBX1 C16orf89 PITX1 CD74 CYSTM1 IGF2 STK17A MAD2L1 KLF5 MYRF RAB3B TESC CTSC COL11A2 BEX3 CRABP2 FGB CIMIP1 KLF1 HSPG2 GYPB CRB2 ASCL1 CXCL14 RBPMS INA CENPW EPCAM ID4 CD3D TCF21 TIMP3 STMN4 CPM TMEM45B LY6H FOXJ1 TUBB2B HMGCS1 WFDC2 ALCAM MGST1 NCOA7 ALB DEK CD37 LRRIQ1 FRZB MPZL2 KRT5 SELENOP TTC3 ATP6V0E2 STMN2 FCGRT ESAM ANGPTL3 HEBP2 HMGN2 CIB1 NPC2 TMIGD2 TSPO GYPE TTYH1 GIMAP7 RHAG TCF4 GMFG QPCT CD247 PLPP2 FGF9 CCDC85B COL6A3 PFN1 HOATZ SLPI CTSS SULT1E1 BMP5 COL1A2 IGFBP3 TMEM176B FTL MS4A7 DMKN PROX1 TOP2A AHSP OCIAD2 CFAP144 LYL1 COL1A1 POSTN UBAC1 C1S ARPC3 UCP2 CD53 SLC35F1 MIA ELAVL4 SMIM24 COX17 ANXA1 ST6GALNAC1 SYTL1 FKBP1A HLA-B TSC22D1 OLFM1 CLEC14A SFRP1 MT2A MT1H LGALS1 SPMIP6 SDC1 C21orf58 HLA-DQA1 MFAP4 TAGLN PRR15L SCG3 PRSS8 LSR CDH6 ENG SERF2 SFTPB TUBB4B SPINK1 NRXN1 FECH IFITM1 LRRC17 SHISA3 H3-3B ANK1 ACTB BTG1 SLC25A37 SCGN HLA-DPB1 RGS10 CFH IGFBP5 REEP6 CDH19 SPARC SPARCL1 ACTG1 PSIP1 MPZ ADH1B GAPDH PTTG1 LUM MPEG1 RNASET2 GUCA2A CFHR1 GSTA1 IFT57 PHOX2B SUMO2 DUT GAS1 UROS STK17B TUBB SEMA3C IER2 GCHFR CD9 RHOV CORO1A TMEM176A HMGA2 SPINT1 MYLK PRPH HIGD1B CXCL17 COL2A1 ELAVL3 CEBPB HCK CFAP276 UCMA CLXN DBN1 G0S2 MS4A6A S100A13 CXCL12 YBX3 DPYSL3 IFITM3 SRGN PCDH17 KLF6 COL3A1 RGS1 TFRC CD69 PLEKHH2 CHD7 NME4 COL4A2 SERPINF1 CDH17 CENPF PCLAF CAV1 VAMP5 CD151 EZR S100A11 C1QC CPE ADAM28 LGI4 CDX1 ARG1 HOPX COL11A1 HBQ1 NFE2 PCSK1 APP ABRACL FMOD FSTL1 SCGB3A2 APOA1 TPT1 EDIL3 HAND2 PTPRC S100A6 DES CIMAP3 GNG3 ERLN APLNR SOX18 LAPTM5 MKI67 IGFBP7 MYCT1 MTTP MUC1 KIF21A KLK1 CADM1 KRT18 TTR FAM3D EEF1A2 RAC2 CHST2 CENPU MAP1B HYAL2 EMCN VAMP8 PDLIM7 SPAG6 AMBP CLU SELENOM CIBAR2 H2AZ1 TFPI2 RAB25 REP15 PLD4 RBP4 PTK2 AGR3 EPB42 AHSG EFHC1 PCBD1 PERP PPP1R14A LTBP4 ELK3 PODXL SOX10 FGA LRRC26 NKAIN4 DTYMK HMGB2 SOX4 LMNB1 TUBA1B ARHGAP15 HBA2 SFTPC FN1 LAMP5 ITGB2 HBM HNRNPA2B1 CYGB FOS BASP1 KANK3 PIERCE1 CD34 TAGLN3 UPK3B COXFA4L2 CRIP2 RNASE6 NGFR TMEM88 TK1 MYL4 PCNA RTN3 CD52 AQP3 PRC1 ANXA3 CLDN15 MIMS2 SRP9 S100A10 YWHAE KRT8 NIBAN3 NEUROD1 BMP4 SDC2 BICC1 PLAC9 TBC1D10C MYH11 PRDX2 SMC2 HBZ ASGR1 SPI1 GC MATN3 UBE2T TYMS LSM4 NELL2 IL7R GNG11 LST1 CMTM5 TNNT1 JPT1 MT1G SPINT2 ITIH2 TSPAN1 NR2F1 HLA-C DYNLRB2 CLDN5 CLIC3 LOXL2 SOD3 APOC3 GADD45B EFNA1 AKR1C1 KLK11 CAV2 CYP2W1 NKX2-3 MEIS2 CD68 CPVL CAT FNDC1 SERPINH1 ACTA2 GFRA1 TFDP1 MT1M ISYNA1 HLA-DRB1 NNAT SFN SNTN NUSAP1 HSPB1 SOX2 BHLHE40 CALHM6 WNT2B FCGBP MFGE8 CD3E CRIP1 GPC6 REC8 PYCARD BSG EVL SEZ6L2 EDNRB NSG1 NFIB QDPR ACTN1 PLAT C1QB FOXF1 LCK TPM1 CCL3 MT1X SCG2 CPOX SPIB APOC2 DNAH12 SLC39A5 ELN CXADR COL9A2 UCHL1 PRCP JAML BLVRB SYT1 TFF3 RSPH1 GPSM3 SLC25A39 MISP CNP NPDC1 BCAM LRRC46 CD36 ANPEP TSHZ2 PTMS COXFA4 S100A2 TINAGL1 GAP43 CALM1 NID1 DNAAF1 HLA-DPA1 ANXA2 ITGA1 FXYD3 SNORC FOXS1 RRM2 RBP1 TSPAN8 GYG1 RFESD MEF2C OAZ2 SAMHD1 APOM TRAF3IP3 ARID3A FOXA3 B2M MATN4 RANBP1 PSAP COL5A1 LGALS2 RHOC ADAMDEC1 RCN2 PLAC8 ADIRF NOTCH3 THBS2 PLD3 IFITM2 DDC VAMP2 ASAH1 SMIM1 PTN CFAP126 SNCA ID3 PRSS23 NFKBIA ACTG2 KDELR2 FEV TGFB1I1
Column: mmc2.xlsx-Developing_atlas-feature

Paper: PMC8208823 (part 1 of 4)
